Source: Rummagene, which extracts columns of genes from supplementary tables. Genes are given as human symbols even where the study used another organism, and not in the table's order.

Genes (6): CCDC39 DAND5 EVC2 MTHFR NECTIN2 ZNF528
Column: jcrsu-28-e351.nxml--Genes
Caption: Four genes (ZNF5**2**)  The Results of PredictionZNF528PVRL2MTHFREVC2DAND5CCDC39

Paper: PMC5459582
